Source: Rummagene, which extracts columns of genes from supplementary tables. Genes are given as human symbols even where the study used another organism, and not in the table's order.

Genes (10): F9 F7 F3 F11 F12 F5 ATP5PF F2 F10 F8
Column: TFSR_7_1905203.nxml--Functions
Caption: the formulae reporting around 90% or higher original and cross-validated accuracy are shown in **Table 6**  Posterior probabilities (PP%) for F2, F5, F7, F9, F10, F11, F13, and F14 for males, females, and total samples>60F2F5F7F9F10F11F13F14

Genes (6): F10 F2 F9 F11 F5 F7
Column: TFSR_7_1905203.nxml--PP

Paper: PMC9246024
